Paper: PMC13334613
Source: Rummagene, which extracts columns of genes from supplementary tables. Genes are given as human symbols even where the study used another organism, and not in the table's order.

Column: ADVS-13-e20109-s001.pdf-0-Antibody; ADVS-9999-e20109-s001.pdf-0-Antibody
Genes (12): ALOX12, AR, CP, FTH1, FTL, GAPDH, GPX4, LTF, RBMS1, SLC40A1, STEAP3, TFRC

Column: ADVS-13-e20109-s001.pdf-1-Antibody; ADVS-9999-e20109-s001.pdf-1-Antibody
Genes (7): ALOX12, AR, GPX4, KRT8, LTF, SMN1, SNAI1
